Source: Rummagene, which extracts columns of genes from supplementary tables. Genes are given as human symbols even where the study used another organism, and not in the table's order.

Genes (999): TRIM15, MEP1B, ZSWIM3, ACO2, POLQ, DUSP21, CCL28, LGALS3, GDPD4, AHCY, RILP, CPNE8, DDX60, SPR, IL13RA2, SYS1, PKP2, CYP2C19, ZSWIM7, CLCA4, TEKT3, MEIOB, LDHD, RHOF, ARRDC5, RAPH1, CASP8, FERMT1, C19orf38, LDLRAD1, GDE1, SACK1A, ARHGAP42, CLDN8, CREB1, KBTBD13, PPP3R2, TEP1, APOBEC3B, ADTRP, ANKRD33, AMPD3, ARL14, RHCG, PRR15L, HBEGF, MYL12B, FRMD3, IP6K3, LYPD8, HSD3B1, ARMH1, CADM4, SLC5A12, SLC30A10, KRT20, PCBP2, GHITM, PTPRE, KRT12, SLC6A8, TERF2, NEK3, ZNF439, RNF43, MUC12, MYADML2, PPARG, CRLF3, TTC22, EVI5, KRTAP5-2, PISD, MYZAP, RIGI, ZNF57, DDX60L, TDRD9, OTOG, SELE, FRMD1, FSIP2, PLOD2, PCK1, PARP4, PMP2, NLRC5, TRAF3IP2, FAM3A, MAB21L3, GPN2, MXI1, CELA3B, TRIM69, MAD2L1BP, CPM, GRAMD4, CYP2B6, SCGB1D1, NR1I2, CAPN8, LCMT1, ENKUR, BCL10, HYAL4, DCST1, NFKBIA, ZNF782, CFAP65, CPAP, TMED1, CEMIP, FFAR4, PTK6, CRB3, HYI, ABCB11, PRSS3, CA12, SPAAR, ABCC5, BSG, MIER1, HSD17B2, NR2F6, ERLN, RAB32, NAPEPLD, GP6, ADPRHL1, FAM3D, NOSTRIN, NUDC, INSIG1, NET1, YTHDF3, TTC19, TMEM221, NXNL1, NSUN3, HKDC1, CARD10, HHLA2, SRPX2, FUT6, MRPL46, MUC13, CA4, PTPRH, STAP2, ELF3, PYM1, MISP, SEPHS2, CASP5, PAPSS2, RNF152, GALNT12, PACSIN2, SLC20A1, CDKN1A, RAB6B, FEM1C, PRR5L, EPS8L1, POF1B, GUCA2B, HOXA13, TUBA8, TATDN3, PDLIM5, GPATCH3, SRI, AP1AR, BTBD16, PRSS23, DEFB1, SOWAHC, C14orf180, RAPGEFL1, XDH, OR9Q2, IZUMO2, METTL27, SEMA3C, LAMA3, ANO9, OASL, TCF7L2, P2RX4, CHMP1B, ACAA2, CAPZA2, GSTA5, BBC3, TMEM219, CA2, TSPAN15, MAGI1, COA7, ELMOD3, SHROOM1, PRR23C, SH2D1B, ABHD11, RDH13, UNC13D, MRPL37, PRELID3B, BCAR1, PRELID2, CDC42SE2, NR5A2, SLC47A2, NPSR1, RHOB, TXNIP, GTPBP2, RPS6KA1, CTTNBP2NL, MAL2, LIPH, CLDN3, RPP25, HRCT1, PLIN1, HOXA3, PKP3, ACSS2, GCOM1, CDA, DOCK5, GRB7, KRT15, ALPI, SHH, C11orf86, TPM4, TUBAL3, KRT9, PEX26, ME3, MAP3K14, PIGU, STIL, ITPRID2, AQP8, ZC3H12D, CST9L, RNF223, TMEM236, TMT1B, PNCK, TMEM106C, TMEM220, OR2F1, SDR42E1, PLAUR, LRRC66, NXPE1, PLAC8, CIPC, CSPG4, BCLAF3, TSPAN16, OTULINL, MYOM3, JUN, SECTM1, TM4SF1, TNFRSF1A, ANGEL1, IRS2, PRR15, LAD1, C11orf91, SACK1C, LANCL3, C3orf52, SLC25A24, MAPKAPK5, IP6K2, OR5T3, EHD4, SGK2, PARD6B, BTNL8, C1orf116, AMN1, CEP170B, TRPV1, CEACAM5, SEMA4B, PLS1, GPD2, ARPIN, SIRT7, C1orf210, CABP2, VDR, ZZEF1, ZNF91, SCAMP5, DHRS12, TXNDC2, CRYM, CDCP1, RBCK1, EMP1, PARP12, CCDC70, UGT2B17, OCLN, PPIP5K1, OR6V1, IL22RA1, TFCP2L1, IL17RE, CHD9, SLC50A1, C12orf75, USP43, GSDMB, CTDNEP1, ACSL5, RETSAT, HPGD, PRPF38A, GPR15LG, EGR1, SACK1G, ZNF326, MTHFD2L, FAM47B, TRPV3, ARHGAP45, SLC52A3, TST, TPMT, GOLGA3, MTMR11, ADGRF4, DCST2, AK1, KPNA7, KCNE1, GPIHBP1, ZNF562, HACL1, WDR81, URGCP-MRPS24, TMEM150B, MRPS24, GLRX, DMAC2, ATP13A3, MGAM2, MAP2K2, SCNN1A, SATL1, SLC35G1, SAMD3, VILL, VDAC2, WDPCP, TSC2, SUMO4, PIGR, PTPRF, ZNF681, FXYD3, ORC1, PRSS36, NHERF4, NUFIP1, TJP3, EPB41L4B, FUT2, KLHDC8A, IL18, TMEM45B, ERRFI1, MRPS10, OAS1, OCIAD2, TMC7, SMIM31, FABP2, TENM2, HOXB6, IRGC, CNTFR, RHOD, PHGR1, POU2F2, DISP2, CEACAM6, LITAF, PRKAB1, GIPC1, NSL1, MAGEA4, PTPRJ, HSPB1, GDPGP1, USH1C, MICA, RALB, PLEKHG3, UBB, ATP8B1, FRRS1L, FAM217A, SMPD1, BAIAP2L1, IFNGR2, GSTK1, MYO18B, CAMK2N1, OR2W3, SPINK4, METRNL, GUCY2C, HAVCR1, CASP4, ZSCAN31, ZNF19, HSPB3, PLD1, SFN, SLC41A2, CTSV, TNS4, TMEM37, VSIG1, CMAS, MPND, GUCA2A, LAMB3, PDCD6IP, ZNF563, PDK4, GARIN4, MBD3L3, UBE2J2, SCIN, B4GALT6, JAKMIP3, CBLC, LAMC2, RHBDL2, PRR13, TMEM174, SDC4, ANKS4B, MPPE1, SLC9A8, LDLR, SPATA46, FCRL2, TMEM214, IL32, AGBL5, GULP1, TNFRSF10B, CDK3, SLC25A25, LEKR1, NEURL1B, SLC51B, SLC4A9, PCSK5, CDX2, ZMYM1, DOK4, RMI2, SLC7A9, GPD1L, WDR93, MIDN, ERBB2, DLEC1, MAPRE3, LEMD3, SPMIP3, PFKFB2, SMPDL3A, DRC12, CDK14, NXPE2, C1QTNF7, KHNYN, SLC25A48, CABLES1, SYNE3, EFNA1, MYO5B, PLCD1, DCAF8L1, SLC25A5, PDE6A, PTGES3L, RFFL, RNF128, TSKU, DHFR2, RNF7, SLC35D4, C5orf63, GJB2, CLTB, RNF222, DNAH7, UPP1, PRSS12, LSMEM1, APH1A, TICAM1, BASP1, FDFT1, FER1L6, GDPD3, GAS2L3, DRD5, IL38, CREB3L3, S100A16, ATP9A, EPB41L3, CXADR, RUNDC1, NEU2, APPL2, TMEM171, SLC1A1, FLNB, ARHGEF18, MTUS1, RELB, TMEM65, SOWAHB, IFT52, TINAG, GPATCH1, SPINT1, SLC39A4, PLEKHA6, CKMT1B, RASSF6, KRT8, FOXA1, CAPN2, SLC17A4, CYB5D2, SLC9A2, DSG2, MAJIN, LURAP1, PLIN3, CXCL17, VPS4B, EIF6, SMIM35, TRPM6, CLRN3, NDEL1, WDFY1, SPSB2, C6orf15, KDM1B, PCSK6, ACBD4, MEF2D, EPS8L3, FCAMR, HNF4G, TMIGD1, DAZL, POU2F3, PDE4C, ZPLD1, CCL15, MGLL, CD46, CCL20, IL13RA1, GK, LSM4, GPT, MRLN, NUTM2A, CDC6, IFI27, KIAA1671, LPP, OR52M1, CHP1, SSR1, PRDX6, TBPL2, EDN1, TIE1, IRF6, GIPR, CST3, CLDN4, CHMP4B, DIO3, C4BPA, COL12A1, ABLIM1, OR1S1, UQCRHL, CCL26, UHRF1, USP53, ATP1B1, SP1, SQSTM1, ZNF821, SELENOP, WFDC13, INF2, OR1S2, MS4A12, KANSL1, MACROD2, LRRTM4, SERP2, MGAT4B, GPR39, GOLT1A, EXD1, SEC23A, SMAD3, PRAG1, OAF, DSC2, THSD4, CATSPER1, SERPINA1, CIMIP4, ASB14, RNF148, PRPS1L1, CIDEC, KRT19, VWA3B, SCAMP2, ADGRG7, KCNK5, MOGAT3, BCAS1, NDUFB9, ARHGEF5, TOE1, TRANK1, CDC42EP3, ANKRD40CL, TMEM270, ZNF575, CHML, TRIM25, IWS1, RNF133, TMC1, GRAMD2B, CCNYL1, SPINT2, NPY2R, GPRC5A, ARRDC2, SMIM5, RALY, SFXN1, UGT1A1, TRIM40, INTS8, MROH2A, ACTG1, P3H2, FAM81A, PSEN2, MAVS, KCNK1, PLA2G4E, KRCC1, EHD1, KLF5, TRIM31, PYGB, STK24, ARGFX, NR2E3, GPRC5C, B4GALNT2, ANKRD24, DMXL1, SLC26A3, MALL, COXFA4L3, NOCT, CGN, PLEKHS1, DOLPP1, B3GNT6, PFKL, CPE, FABP1, JAGN1, RIN2, PGAP3, KRT14, EMILIN2, DEMA1, RASL12, NGEF, ARRDC4, EIF4E, MPST, ANKRD22, PPP1R14D, TMEM265, DUSP18, CDHR2, MSH3, CAPN15, RHPN2, PHF5A, RAPGEF5, TRIM10, GGT7, SAA2-SAA4, CHST5, GPR37L1, MME, UGT1A10, DENND1B, PABPC1L2A, FAM110C, SMIM22, COG8, SLC4A5, AMHR2, B3GNT3, SLC3A1, HDAC1, FBXO46, SORL1, PTGES3L-AARSD1, CELA3A, PCYT2, C6orf141, S100A14, PLA2G4F, PCLO, PLA2G3, PLA2G12B, ACTN4, TTC6, MYEOV, TMPRSS9, LGALS4, SIRT6, CAB39, PLEKHG6, PADI3, PALLD, MUC17, NOS2, TEX12, BTNL3, TLDC2, CYP3A5, DENND1A, DHDDS, TMBIM1, SLC25A23, NTHL1, BTD, MYO7B, LDHAL6B, KCTD5, TPK1, MLX, TTLL1, PHLDA2, EPCAM, VPS72, SMG7, CPLX3, CIB1, DIS3L2, MYO1E, GNG12, RIOK3, SOCS6, FEZ2, CLIP2, SPAM1, RTCB, ERBB3, EDN3, OR2B6, PAQR8, GCNT3, SLC26A2, TMPRSS4, EPB41L1, SH3BGRL3, LMTK2, TFF1, CLDN7, ELP5, OR5T2, MOGAT2, NOS1AP, CIMAP2, ETFBKMT, SAA2, JUP, TMEM63C, PES1, ADAMTSL4, EPC1, TSPAN10, PATL2, SLC9A1, SHD, MBD3L2, FADD, TMED6, IBTK, MNMIP1, SLCO2A1, JOSD1, CIRBP, C2CD5, C1S, PLCD3, CYP2C18, MYH14, PHKG2, LURAP1L, LETM1, S100A2, ADGRF1, AKR1B10, STRC, ZNF608, APOBEC3A_B, LMAN1L, STX19, GLRA2, TUBA3E, TMEM200A, SLC15A5, AREG, DEFB131B, SDCBP2, KLF4, CLSTN1, ACHE, HMOX1, CEBPG, KLHL12, RSAD1, SIRAL2, KHDRBS2, RPEL1, IFT88, TAT, ST8SIA6, PLEKHA7, SPATA12, FZD5, NLRX1, FBXO32, LRRC19, PITX2, SLC9A3, MUC3A, ZFAND2A, B2M, DSP, HTATIP2, KRTAP13-2, NUTM2B, XIAP, B3GNT5, TRIM9, ETHE1, UGT2B7, HINFP, GDA, DEAF1, ZFP36, FXYD1, PLCE1, MYPN, SPAG9, PRSS8, BICDL2, OMP, TMEM238L, NUDT15, SAMD9, TREH, TMEM53, ZNF341, SFRP4, SLC16A9, GBP3, KRABD1, PEX11A, BMAL1, MMP15, IQCF1, MCL1, EPHA2, LTBR, TLCD2, OR5T1, MICAL2, HPS1, LRRC74A, PRKG2, KRT23, TATDN1, CEACAM7, SLC16A5, TM4SF5, CLDN23, NXPE4, NEU4, MYRFL, GGT6, RNF144A, ADM, TP53INP2, ENGASE, TRIOBP, SLC44A4, TNIP1, ME2, APOBEC3A, OTOP1, APOBEC1, RBBP8, B4GALNT3, CDK5RAP3, IGSF3, COL17A1, DHRS9, ST14, MST1R, SLC6A9, PDXP, SP140L, NEURL3, GLB1L2, CDH1, SATB2, ADORA2B, DUSP1, PPP1R14C, ACOT8, COBL, FCGBP, FOXD2, CD177, ZC3H12C, ACKR2, ABHD17C, TBC1D10A, SLC39A12, CRYBG2, TSG101, SULT1A2, GADD45A, RAET1L, SLAMF9, PI3, BARX2, RAB11FIP1, MEP1A, HEPH, PSORS1C1, ST6GALNAC4, LIN9, NAIF1, TCN2, MIER3, F2RL1, NBL1, FBLIM1, TMPRSS2, ABCC3, FMO4
Column: 41588_2026_2755_MOESM6_ESM.xlsx-top1k_proteinCoding_gene-Topic34_Gene

Genes (999): BMF, RNASEH2B, NEDD9, MAP3K1, SNX29, TBC1D31, CFAP53, GPR132, SFT2D3, SPCS1, HMGN4, CTU2, RASSF8, INSC, UPF2, RAB31, WIPI1, NOP58, CSGALNACT2, OXSM, TRIM69, PELI1, OR2D3, AIP, MAP3K8, MCCC1, MYF6, SLC44A1, NFE2L3, OR4C6, FCER2, GYPC, STK10, SASH3, WNT10A, PRKCB, AMPD1, PAPSS1, IL12A, DUSP2, DNAH1, KCNK12, FASTKD3, DLAT, LRRC8C, NCF2, KCTD12, SLAMF1, MXD3, TRIO, ZNF154, C16orf54, TGIF2, PSAT1, GPR88, CD226, CABLES1, PDXK, CATSPER2, SLAMF7, DENND5B, TMCC2, CSGALNACT1, GOLIM4, RAB33A, STAU2, KMO, TPTE2, ISG20, RGS2, ADAM28, CHST2, ORAI2, DIPK1A, TENT5C, BAIAP3, KCNA3, CEP135, SMKR1, MYCBPAP, ZNF215, SLCO5A1, MYL2, DNAJC1, HK2, VPS36, DERL3, OGT, EIF2AK4, RAB29, TEFM, OR10A2, ANKRD44, QKI, PIF1, BTLA, PRKD2, ITGB8, DCPS, XBP1, CGAS, PTPRS, LGALS14, TMEM156, CYSLTR1, TGFB1, ATP13A1, RIC1, SOX5, GBP6, TNFRSF13B, TP73, SEMA4D, UNC45A, SLC15A4, RNF149, CD180, DGKI, TXNDC11, SIAH2, PDCD1LG2, CXXC5, POLL, CD1D, UBALD2, STBD1, AP1G1, EMB, NGLY1, SFXN2, PIGX, JCHAIN, SLAIN1, MSC, ACADM, GAB1, JUN, RASSF2, TMEM154, CXCR3, CMTM7, COL4A4, SLC16A1, BANK1, DUSP5, GLS, MMP21, SEC61B, IL6R, KCNJ9, ZFP36L2, TPST2, SFMBT2, HECA, CHST11, SPMIP2, APOBEC3C, OAZ1, JUND, KCNQ5, LY9, LARGE1, UTS2B, PARP15, N4BP2L1, ARHGAP27, TICAM2, TP63, TMA16, CAPN10, ZBTB32, KISS1R, NFKBIA, POLR3C, CD86, CORO7, HERPUD1, GPR135, NRROS, THAP5, CHST12, DDHD1, SIRPA, TAPBPL, AKR1D1, CYTH4, F2RL3, SERPINB9, TNK2, SLC25A19, REEP5, AFF1, LY75-CD302, TXNDC9, TRAPPC3, CARD8, ZNF385C, PAX5, HAUS8, DENND1B, RINT1, BCL2L11, KLHDC7B, TNFRSF17, UBE2E2, CLINT1, DDN, TRAM1, SPG7, TMED7-TICAM2, SLC7A11, ZYG11A, ADAMDEC1, MGAT2, NME8, WRAP73, KYNU, BTK, SYT1, ELMO1, RNF11, RPL24, PRR7, APOBEC3A_B, NINJ2, CCM2, KANSL1L, ILDR1, SEPHS1, COMMD3-BMI1, SPTY2D1, TANK, RASGRP1, MGAT3, ZDHHC18, PARP8, CD80, HOMER3, THEMIS2, PRND, DNASE1L3, FCRL5, RGS14, NFATC4, ARHGAP31, SEL1L3, UBE2QL1, DENND4A, UBE2D3, ENTPD1, ALG2, OXCT2, GLDC, STK4, OSBPL3, CLPTM1L, ITGB7, ADGRG5, PECAM1, TSHR, STRC, GJB2, ANKRD33B, KCNN3, RGCC, XCR1, KCNA2, PRKACB, INSM2, FCHSD2, FGL2, RAB35, IST1, IFNAR2, MOB3A, CDK11A, FAS, JAKMIP1, UVRAG, OSR2, FGR, SUB1, LIMD1, ERVMER34-1, C4orf36, NCMAP, TSPOAP1, NUB1, ITGA8, EPB41L4A, ZNF860, EDEM1, GCSAM, CCDC200, RUNX3, ATXN1L, MYF5, CYBA, HIPK2, BHLHE41, SH2D3C, PRB1, PCCB, SSPN, SH2B2, TET1, GAB2, RFTN1, GRK6, ADAM29, TMEM14A, COMMD3, LILRB1, GTF2I, CDKN2A, LOXL4, TCF3, PLA2G2D, PDCD4, NSD3, SUCLG2, STX11, IKZF1, SNX20, CHST7, ZC2HC1A, DNAJB9, GPR15, ARPC2, IQGAP2, PREX1, CFL2, ST8SIA4, BMP8B, CD79A, RNF122, PDE4D, TXNDC5, VAMP1, STK17B, GNG7, TCL1B, C20orf203, REM2, APOBEC3A, ENTPD4, C11orf24, PDK1, F12, BEND4, VIM, AZIN1, EVI2A, MKLN1, ITGA4, RABGAP1L, KMT2B, COXFA4L2, CCNE1, AMZ2, LRRC8D, FNDC3A, CR2, RAB5IF, LIMD2, PRDM1, NPIPB8, KCNJ10, INPP5D, APOBEC3B, KCNH2, FGD2, TAF4B, NKX6-3, TRIB1, ERGIC1, RPL36A, CD38, LRRC37A, SPCS3, PARP14, GLA, TCEA1, SPPL2B, OMG, TERT, LEF1, IRS1, FCRL2, CISD2, CXCL10, SLC12A4, SPCS2, NFKBIZ, IZUMO4, PKIA, UBA1, NFAT5, IL15, GPX7, NIPSNAP3B, TEX19, TMEM45A, OTUD4, TAGAP, RHOQ, DERL1, FBXO27, C16orf78, TOR3A, ADA2, SCN3A, SLC43A2, CNKSR2, MZB1, MPEG1, ELK3, ARID5A, NUGGC, MARK4, ARID3A, TRAF2, TMEM268, BATF, SCO2, ALCAM, ASPHD2, WDR17, MCL1, LGALS1, HLA-DOB, OCSTAMP, RASA2, LSP1, SND1, LRRC34, ARHGAP30, ARHGAP24, PIK3C2B, CEP128, ABHD4, PTPRC, APBB1IP, RAB8A, GCNT7, MEF2D, ADAM8, SEMA4A, USP6NL, LYN, SYK, ZPBP2, TMEM123, THAP3, HSP90B1, ARL6IP5, SLC2A5, SHISAL2A, APOLD1, IKZF3, ARSG, GEMIN7, KIF19, LCN15, ANKRD11, RECQL5, PLCG2, TMEM273, VOPP1, CD40, ZFP69B, ELL, IL21R, TNFAIP3, TMEM243, PRCP, LRRC14B, SDC1, TMEM91, ATP2A3, ERN1, SAR1B, LRP8, TUBG2, RHBDF2, FSD2, MLKL, SLC12A3, HMSD, LRRK1, RBM38, TLR7, INSIG2, GSTM2, EEF2K, SELPLG, PARP16, TAS1R3, OPN3, ABCD2, SEC11C, GTF2E2, OR4C11, FNDC3B, SAA4, ITPR2, RHEX, PKD1L1, CD53, CKAP2, FNBP1, MTERF4, TFEC, OSBPL9, CNDP1, SELENOT, AQP3, EBF1, CNTNAP1, CCDC117, CCDC102A, TLR6, ZBP1, ASB2, MCF2L2, NLRP7, SAP30BP, CEP97, WHAMM, ACTA2, SLC1A4, ICAM1, ANKDD1A, PLD4, DAPP1, TNFRSF13C, TRAF3IP3, DOK3, NABP1, TAGLN2, MDFIC, PNPLA8, AOC3, MOB1A, RPL36AL, MDM4, SIPA1, GPCPD1, TOMM34, KCNIP2, BMAL2, EVI2B, NUP210, LY75, TRAPPC10, GPBP1, ATP8B2, HEMGN, B4GALT3, JSRP1, KMT2A, MYCBP2, BHLHA15, STAP1, GPNMB, JAK1, GLT8D1, CCDC97, ODAPH, CSF2RB, CD300A, CAPN14, UBE2G1, MBTPS1, WDFY4, BTG2, OTULIN, CD44, HSD11B1, INSR, DPEP3, PEA15, GFI1, ISL2, HIVEP2, SELENOS, NCF4, TGIF2-RAB5IF, NSG2, STX5, ADA, CHST15, TTI2, IRF5, ANKRD28, SOS1, COX18, ST3GAL1, BCAT1, DDX47, CD48, NEDD4L, PLXNC1, ZNF586, CLIC4, ZEB1, MAP2K6, EXOC3L4, KTI12, SLFN11, LEFTY2, SFTPA1, PCSK1, ACTA1, KLHL6, GTSF1L, FCRL4, AKAP11, MANEA, DAD1, IVD, CEP85L, FBXO16, OAS2, LTK, CIMAP1B, MDM2, LY96, UBE2J1, CD27, WDR74, S1PR2, PCBP1, MACC1, SOCS3, PPFIBP2, SPAG4, GLRX, PLEK, AGBL3, ST6GALNAC6, SEC24A, RAB24, MSH6, ARHGAP9, AP1S3, ZNF275, FAM209B, SLC17A9, TRIM43, USF1, TP53INP1, OR5C1, SPI1, ALOX5, AKAP3, PTPN6, GM2A, MYB, ISCU, RBM6, CCDC69, DDR2, BMI1, IQSEC1, ALDH5A1, HCLS1, DEF6, FMO1, SYTL1, IL15RA, SEMA7A, PILRA, LONRF1, GPR183, PDLIM1, P2RX1, PIK3R5, CLMB, PLVAP, AKR1B1, BCL2, IFNLR1, SOWAHD, SLC23A1, NDST1, RAC2, HMCES, CRYBA4, USHBP1, KIF21B, TLR1, ACSS1, TRPV3, IRF1, NPIPB11, PRKACG, RAPGEF1, LTA, TBXAS1, RNF166, BHLHE23, SETBP1, SERP1, IL10RA, STRBP, SCRN1, NBEA, MREG, DNAAF2, RASAL3, NXPE3, FYTTD1, GPLD1, CCR2, HERC2, MYL4, XKR6, GPR35, SSTR2, KLHL5, IFFO2, ANKRD53, WNT5B, CAV1, FAM90A1, ANKLE1, CDK6, TBC1D9, RICTOR, CBFA2T3, IL4, BAG2, UGT3A2, HHEX, HORMAD2, NCOA3, SPIN2B, QSOX2, FAM78A, ZNF791, GRAMD1C, ARL14EP, USP48, SEL1L, FLI1, STAMBPL1, FOXR2, ARHGDIB, CALML4, ACOT9, CEACAM21, NAP1L4, NOD2, OR10A4, NT5M, BCKDHA, SNN, XRRA1, TMEM107, GRHL3, RAD51AP1, GPRC5D, SART3, SLC7A5, GPR160, KLF12, PLEKHA2, RNF115, CIB3, DCTD, ZNF460, ICAM4, AHNAK, BST2, BIRC3, ZNF296, ARSI, TRAF3, PRSS55, SULT1A1, PTPRCAP, MIXL1, LOXL2, IGLL5, GLRA3, BLNK, APOBEC3D, DDX18, APOBEC3H, RIOX2, NFKBIE, MBD2, SERPINB8, ALPK1, TSEN15, HNRNPH2, POLI, ARL3, BMP6, GPT2, FMNL1, REDIC1, DOCK2, MYO9B, EZR, ICAM5, TNFRSF18, KLF2, TOX2, ZFAND6, COL19A1, SPAG1, RGS1, SLC6A12, TIFA, CIMAP3, MESP2, GNB3, TXLNB, RIPOR1, MB21D2, OR4C16, CD69, GLCCI1, TAB2, CALHM1, CCDC88A, CD19, CASP8, CDKN1B, IRF4, PPM1M, ADAM19, RCSD1, LSM10, TMEM86A, RNLS, SLC47A1, PTPN1, PDE4A, CASP7, SLC35A2, MNS1, GEMIN2, SLC16A6, UBE2Q2, BRD4, TMEM109, ST6GALNAC4, TLK2, EEF1A1, TMEM131L, NLRP2, TYMP, AQP10, RAB30, ZNF395, BID, CD28, NAGK, SP110, CELA2A, PARM1, FOXO1, PRDX4, SLC12A6, RPL36A-HNRNPH2, RHOH, CTSZ, GPR25, SEC24D, E2F2, SRGN, SET, PIK3CG, CLEC2D, GARIN2, GPR19, SSTR3, RPA3, ARHGAP42, CCL1, NSG1, CAGE1, SLC36A1, ODF1, SP140, ATOSA, ELL2, ST6GAL1, MVB12A, CLDN20, CYREN, RIOK1, ZBTB25, MFNG, ETV6, CRYBB1, SLFN13, C1D, DENND2C, MEF2B, HBD, ITGAL, OR10A5, MARCKS, LIPJ, E2F5, DEF8, MAP7D1, CREB3L2, DUSP4, CCDC50, IKBKE, OR4S2, NEUROG2, PRPF19, EIF5B, PROB1, EIF2AK3, MYEOV, STARD5, CFLAR, ADGRE5, LAX1, FBXW7, PLGRKT, UMODL1, PIM1, RIPOR2, ITPRIPL1, ARID3B, BTN3A2, BIN2, ATP6V1E2, RALGPS2, BLK, DNMT1, HSH2D, FERRY3, TLE4, THRSP, FBXO40, YPEL5, PDIA4, PSMC3IP, FILIP1L, PFKFB3, TBL1XR1, SLC37A2, TNIP1, SNAI3, ARID5B, DIRAS1, UHRF2, EML2, HBB, DYNLRB1, RYBP, UBE2H, TMEM244, ATP6V1A, IGF1, KCNN4, PRKD3, MCFD2, IGF2BP3, PIP5K1B, KHDRBS2, NAV2, PPP1R16B, MED6, F2R, PPP3CC, TNNI2, SMIM20, ATP5MG, COL4A3, RHBDD1, PIK3AP1, TLL2, SUSD3, CAMKK1, SYVN1, ACTR3, DENND3, P2RY10, TMT1A, ART3, NAA50, CD79B, PRDM2, TTC9, PIM2, NEK6, CCDC88C, IL6, MTG1
Column: 41588_2026_2755_MOESM6_ESM.xlsx-top1k_proteinCoding_gene-Topic35_Gene

Genes (999): ZNF101, NUP210, MAGEE1, IFFO2, CCDC167, FYB1, GOLGA8A, CORO1A, MSL3, SELL, NAP1L4, VIM, TNFAIP3, HAPLN3, PYGM, MAP9, NKX2-2, PRRT3, SF1, PRKCB, ZNF793, HIPK1, TWF2, LMTK3, CD6, DOCK10, GPRIN3, IGF1R, MRPL1, RNF166, BCL6, ITGA4, DGKA, KDM2B, TMC6, SIRPG, FGF14, PPAN, IPO11, ZC3H12D, AEN, ANKRD31, LTA, CRIP1, ITPRIPL1, FCRL3, ARSG, IL10, GABRR3, MBNL1, ATP2B4, ILDR2, KLRB1, SFMBT1, IL24, TIGIT, PHYH, M6PR, OR2L8, RBL1, GPC2, CAMK4, EDAR, EPC1, PPP1R3F, TOX, CIMAP3, SKAP1, MAP3K5, MAEL, SEC14L2, POFUT4, KRTAP29-1, PTGER4, CD247, DOCK2, NEIL3, MTERF4, CTLA4, CACNA1E, GPX6, GGACT, SESN3, RFX3, TIFA, TMEM243, PIPOX, GIMAP2, SLC16A6, ASF1A, UGT2A1, SLC2A4RG, BCL9L, TNFSF14, STAG3, REDIC1, CMTM7, DGKZ, ASB2, LRRC63, CD3D, MAF, CNN2, CCR7, ZNF483, KCNQ5, CLPP, ZFPM1, RASGRP1, ZSCAN23, GFI1, OR4D1, GDF10, CD7, SMARCD3, CNOT6L, CLEC2D, CLEC2B, GTSF1L, FAM187B, BAG2, PTPN22, HPCAL4, KRTAP21-3, TAPBPL, TOP1MT, ARL4C, QKI, RCAN3, VAV1, ZNF726, STAT4, PITPNC1, PDCD4, PPIE, SH2D3C, APOLD1, TAF8, BEX2, PGAM4, STK39, SIDT1, ARID5B, TRMO, BTG1, TET3, SYNE2, CD200, MICU3, PRR29, RGS14, CHST7, MAL, STAT5A, DIPK1A, VPS9D1, DNAH6, LAX1, MTRF1, PREX1, FAM167B, NINJ2, CDK20, ZNF571, SLC16A10, FAIM2, SLC22A17, LCK, ABTB3, HEMGN, SPDYA, CACNA1H, DPEP2NB, BCL9, SLC5A10, TXLNB, GPR68, CHRNA6, MEOX1, ISM1, S1PR1, LRRC8D, ZAP70, MX2, ZNF582, TTC9, RGS10, MTIF3, NCOA7, MAML3, ATP6V0E2, SIAH3, ARHGAP31, IFITM2, ZNF257, ST7L, GIMAP8, RAB39B, STK17B, TSPAN17, ZHX2, GPR171, FXYD7, C16orf54, CD72, CCDC38, SP110, ST8SIA6, CSK, ITGB2, KRTAP9-7, FAM43A, ASB7, TRPV2, RLN1, RTP5, DLEC1, RNF19A, DNPH1, CD248, ANKRD18A, DDX47, KLF2, SLAMF1, CEP128, POMT1, BEX5, PECR, PLN, TNFRSF25, ZNF671, IL10RB, GNAO1, RIC3, PHRF1, CDC123, AFF2, KCNAB2, FGFR1, CDKN1B, RAB8B, KRTAP16-1, SNX20, CASS4, OGT, RADX, RPS3A, PYHIN1, ST8SIA1, CARNS1, CD27, CXorf65, FBXO41, OGN, GLB1L, CAPZA1, PLCG1, OR4B1, ENTHD1, C10orf143, GIMAP1, CD52, AVPR2, RUNX1, PSMA1, RASA3, KLC2, TNFRSF1B, PBXIP1, GLYAT, LAT, ZNF563, TCEAL6, CD28, CYSLTR1, PRRC2B, JAML, KRTAP12-3, DOCK11, NUDT6, PSTPIP1, ASCC1, FAAH2, FAM133A, ZC4H2, CHST11, CEP85L, HRH2, EGR4, PCYOX1L, P2RY10, MTFP1, SFMBT2, MDM4, CST7, EIF4ENIF1, PIK3CB, BCKDHA, GCNT4, NKD1, SPX, TC2N, TMC1, TMEM131L, C1GALT1, PHF12, CYFIP2, MYC, CARD11, GIMAP5, NCR3, KRT73, DOCK9, ZEB1, TUBA1A, CA11, NME9, GLIPR1, CARMIL2, DHRS12, TMEM109, MTX3, GATA3, PPP1R16B, CEACAM21, AOAH, KRT33A, OPN3, LIMD2, C11orf21, TMEM204, ICAM2, ITPKB, NCK2, ULK2, GARIN3, STK17A, SSTR3, FAM9C, CYTH1, STK10, BIN2, PTPRCAP, PMVK, CYSLTR2, NRROS, GPR18, SFRP2, PPP1R2, HCFC1, CD44, RHOF, INPP4B, RNF213, LINS1, EMB, C10orf105, GPRASP1, FAM153A, ITGAL, LAPTM5, SLC2A3, TTC14, XKR6, DYNLT1, OPN1LW, CHD1, LEF1, RFX8, TIPE2, IL6ST, GABPB1, SDE2, ADGRE5, DTHD1, ZNF85, PDE1B, DRD3, CXCR4, TNFSF8, FKBP5, ZBTB10, PVRIG, SLFN5, LDOC1, LCP2, LHFPL1, THEMIS, TMSB4X, ZNF354C, NEFM, TMPRSS3, HCLS1, RCSD1, ZNF157, KRTAP9-6, CMSS1, SH2D3A, PPAN-P2RY11, ADARB1, CTU2, SH3RF3, RUBCN, IL1RAP, THBS4, CCDC62, KLF12, ALPK1, DGCR6L, PIM2, IRS2, KLHL32, SEMA4D, AK5, ACOT4, TNF, BCL11B, ZBTB25, OSM, ANXA1, OR2T5, ITPRIP, ERAL1, SH2D1A, TRAT1, OXCT1, NSMCE3, ASCL5, MFSD6, HS3ST3B1, PJA2, CSGALNACT1, TAGAP, PRKCQ, GLG1, CD3E, NPIPB4, PDE6G, CACNA1S, LCP1, ST3GAL1, IQGAP2, SARAF, ZNF382, RAC2, FCGRT, KCNA3, CD37, KRTAP17-1, CCND3, LZTFL1, IFITM1, LBH, INPP4A, SETD1B, C1orf162, GALR2, NAP1L2, MMP23B, GOLGA8M, SLAIN1, RILPL2, CD48, SCML4, ABCD2, ISG20, TCP11L2, C1orf146, ANTXR2, ZACN, SMARCA2, NPAT, NFATC1, VSX1, C2orf81, GZMM, HIVEP2, ACTA2, C4orf17, EVI2A, KLF7, TXK, NLN, P2RY11, ANKRD44, TNFAIP8, LCLAT1, LYPD3, NXPE3, PPIAL4G, MCUB, IL27RA, ZNF835, ST8SIA4, GPR65, VBP1, IL19, PTPN7, IRF4, ASB8, LTB, SYTL3, SIGIRR, PCNX2, OXT, SYNGAP1, RPS6KB2, GAL3ST4, GIMAP4, ZBP1, XPO7, KLHL36, ANXA4, ZNF780B, SLC9A9, CHMP7, ST6GAL1, SGPP2, IL6R, LST1, UBXN11, TMEM71, GIMAP1-GIMAP5, GPX5, FAM78A, ITGA5, YPEL5, OR2T3, KLHL3, GBP5, AEBP2, DPEP2, POLR2K, AFG2A, C9orf72, L3MBTL3, ABHD17A, ZC3HAV1, STAT1, C10orf67, TESPA1, TREML2, ZNF568, EPHB6, BTBD19, KIF5C, CMTM8, GMEB2, ZFP36L2, FAS, CHI3L2, PRDM8, TNFRSF10A, STX16, PGGHG, OR8S1, RAB43, C12orf42, FGD3, KCNA2, ATP5PO, JAM3, GPR148, ICOS, TTC33, PIP4P2, KLRG1, GJB6, LY9, KRTAP4-12, BICDL1, JADE2, C3AR1, KRT1, MECP2, USP20, ZNF682, TIAM1, NAB1, NT5C1A, PIGX, PHACTR2, FCMR, KIF2A, SCYL1, PYM1, NEDD9, ITM2A, SLC38A1, LSP1, IL2RG, NR1H2, TGFB1, PARP11, GBP4, CARD16, ZNF365, ATP13A1, CCR4, ECSCR, HBS1L, NTRK1, PRG4, TRAF1, PPP1CA, SLA2, LRRC8C, TGFBR2, ARHGAP30, STIM1, GM2A, HNRNPLL, TRIM9, OR2G6, ZNF829, MORN3, ALDH1A2, SOCS3, VAV3, LRRC58, SORL1, SLC35G3, HDAC7, DCTN6, BACH2, SOD1, GLB1L3, BCOR, ANKRD26, GPR155, MYL7, TTC23L, TRAF3IP3, PTPRC, KCNC3, STAT5B, PIK3R5, ARHGAP45, KRTAP10-8, RASAL3, SNURF, ZNF784, DLGAP2, GOLGA7B, CHD2, AHNAK, DSC1, TOX2, UST, ARHGEF1, ERAP2, TBL1X, ANAPC16, MYO1G, WDR54, IL2RA, CHST2, FAM241B, PALD1, TAS2R20, CT55, GCSAM, LIPI, RPS11, NR3C1, CYLD, ST6GALNAC6, JAK3, FOXP3, BCL2A1, CCR8, SRP68, RASGRF2, MED6, RHOG, FYN, PRR7, IFITM3, OR4X2, ZNF80, C16orf90, HENMT1, OAS2, TNFRSF18, MCM3, ACTN1, SPOCK2, POLR2E, GLRX, AGMAT, MKLN1, ZNF831, RFTN1, NCKAP1L, HDDC2, RHBDD1, DNAJC18, RGCC, PDE3B, GZMA, KRTAP10-11, EVI2B, GPR174, UCP3, TPGS1, SASH3, PRKAR1A, PKIA, ORM2, TMEM156, PDCD1, LAIR1, LY6E, GIMAP7, PIK3CD, APP, TNFRSF4, SUSD3, AIP, TSPAN5, BATF, NPTXR, IL21, SPG11, AP3M2, CD3G, WDR86, HACD4, MYB, ANXA6, ZNF736, TUB, ZNF580, HECTD1, CRYGN, TSHR, CCDC69, APBB1IP, HFE, LDLRAD4, PSMB5, CASTOR1, ACAP1, DENND2D, RNASET2, ADAMTS17, RNF125, PTTG2, TMCC2, ADSL, LNPEP, TNIK, ELMO1, LEPROTL1, ARHGAP10, MCF2L2, DEF6, ZNF681, NPHP4, TUT4, SLC44A2, ZNF683, CD40LG, SELPLG, SPN, ZNF48, MPP7, IRGM, LIPC, FLT4, PLCL1, HSF5, PLEKHA1, ZPBP2, FAM9B, IL21R, OR4D2, TMEM91, GYPC, PIK3IP1, FNBP1, MED7, DMTN, FBXO24, ZNF253, STK4, WNT10A, UCP2, NDUFV2, SHISAL2A, NEMP1, PDE6H, PRDX3, OR2T29, SFXN1, CDK5R1, BTLA, ADGRE1, FIRRM, GPR132, CMTM3, NR3C2, C12orf56, DUSP16, USP13, ARHGDIB, TUBA4B, GRAP2, ZNF529, IFRD1, ANGPTL6, PLEKHF1, RIPOR2, QPRT, ATP8B2, GPCPD1, APOH, GPX7, IGSF9B, CEP120, OR4K15, IL36A, C9orf78, CEP97, SYTL1, TRIB2, CCDC184, CCDC88C, LRRN3, ZMYM2, TBC1D10C, CD53, TSHZ2, TNFSF4, NOG, CXCR5, ZDHHC15, EPS8L2, TNFAIP8L2-SCNM1, ZNF518B, RBM38, UMODL1, OR2L13, TMC8, STAM, PSMB11, WDR88, KCTD2, RRM1, SRGN, OR2V2, S100P, WDR53, RGS1, ZIK1, MEX3B, C1orf105, NAPSA, AMIGO1, ATP5MG, CALY, CCDC141, AGAP2, GALM, ATP6V1G3, NUDT5, CD47, PSMD5, TCF7, CD5, KMT2B, UBASH3A, CA6, DUSP2, LFNG, TAS2R50, ATM, CNKSR2, ARRDC2, CCDC106, CYB561D1, CCSER2, ZNF506, AMDHD1, PSAT1, RETREG1, CD84, PPP6C, TBC1D5, HOOK1, ANKRD12, EFHC2, SLAMF6, TTC39C, F5, TMEM80, MDFIC, NLRP1, GPR183, PARP8, ERP27, SATB1, WNT7A, ATP10A, CNIH3, CORO1B, ANXA2R, BCLAF1, WWP1, MYO5A, ZNF570, BLTP1, ZNF569, SUB1, GRK5, GTF3A, NDFIP1, IL7R, CD226, GNAQ, CKAP4, SLC22A25, CD200R1, SLC16A7, CD69, BRDT, RBM11, MBOAT4, SORBS3, APBA2, S1PR4, FNDC9, TBL1XR1, GIMAP6, ZNF416, UPK2, IRF2BP2, PLCB2, SHISA2, IKZF1, DOK2, FMNL1, RCN3, ZBTB1, MEAK7, KMT2A, PHF19, TSPAN32, SIT1, RBM17, FXYD5, TEDC1, CD96, PRMT2, SH2D2A, THEM4, CAMK1D, KRT72, LIAT1, RASGRP2, RNF175, ZNF492, IFI44, FBXO45, MRPS33, PPIAL4C, SGTB, C1orf174, CDH24, RHOH, CREBL2, NOL4L, ZNF581, ZNF764, KRTAP12-2, OMG, SLFN12L, FOXE1, AKT3, ASTL, NLRC3, APBB1, ARAP2, EOMES, ARID5A, ZNF688, OR1F1, CD2, CACNA1I, MLLT3, INSL5, BOLA2, CD4, GRPEL2, ZNF239, NAP1L3, TRRAP, TSPOAP1, KRTAP12-4
Column: 41588_2026_2755_MOESM6_ESM.xlsx-top1k_proteinCoding_gene-Topic36_Gene

Paper: PMC13649587 (part 12 of 16)
